Paper: PMC3136539
Gene lists read by software from the paper's tables and supplementary files (Rummagene). Names were converted to human gene symbols, whatever the organism studied; row order is not kept.

Column: v1.xml-TABLE_2-Gene
Genes (10): TNFSF4, KIF20A, PSRC1, PRC1, PHLDA3, GADD45A, CDCA3, CDKN1A, SPAG5, MDM2

Column: v1.xml-TABLE_3-Gene
Genes (7): TNFSF4, CDKN1A, GADD45A, KIF20A, CDCA3, OCA2, PSRC1
